Gene lists read by software from the paper's tables and supplementary files (Rummagene). Names were converted to human gene symbols, whatever the organism studied; row order is not kept.

Genes (9): BLK, CEL, GCK, INS, KCNJ11, KLF11, NEUROD1, PAX4, PDX1
Column: 12902_2021_891_MOESM3_ESM.docx-0-Gene
Caption: list and were therefore excluded. The list of those 74 variants is attached as **supplementary Table 3**  Appendix C: Supplementary Table 3

Paper: PMC8582101
